Paper: PMC10917065
Gene lists read by software from the paper's tables and supplementary files (Rummagene). Names were converted to human gene symbols, whatever the organism studied; row order is not kept.

Column: Table_1.xlsx-CT_array_content-Supplementary_Table_S1_Protein_content_and_UniProt_IDs_of_the_CT262_and_CT100_arrays
Genes (237): ACRBP, ACTL7B, ACTL8, ACVR2A, ACVR2B, ADAM2, ADAM29, AKAP3, AKAP4, AKT1, ANKRD45, ARMC3, ARX, AURKA, BAGE3, BAGE4, BAGE5, BCL2L14, BRDT, BUB1, BUB1B, CABYR, CAGE1, CALM1, CALR3, CBLL2, CCDC110, CCDC183, CCDC33, CCNA1, CDC25A, CDC25C, CDK2, CDK4, CDK7, CEACAM1, CEP290, CEP55, CIMAP1A, CNOT9, COL6A1, COX6B2, CPXCR1, CREB1, CRISP2, CSAG1, CSAG2, CT45A1, CT47A1, CT55, CT83, CTAG1A, CTAG2, CTAGE1, CTCFL, CTNNA2, CTNNB1, DCAF12, DDX43, DDX53, DKKL1, DMRTB1, DMRTC2, DPPA2, DPPA3, DPPA4, DYRK3, EGFR, ELOVL4, EPPIN, FAM133A, FATE1, FES, FGFR2, FMR1NB, FOXR2, FTHL17, GAGE1, GAGE2A, GAGE4, GAGE5, GAGE6, GAGE7, GDF3, GK2, GPAT2, GPATCH2, GRWD1, H4C1, HIPK4, HORMAD1, HSFY1, HSPB9, IGF2BP1, IGF2BP3, IGSF11, IHO1, IL13RA2, ITGB1, LDHC, LEMD1, LIN28A, LIPI, LUZP4, LY6K, MAEL, MAGEA1, MAGEA10, MAGEA11, MAGEA2, MAGEA3, MAGEA4, MAGEB1, MAGEB2, MAGEB3, MAGEB4, MAGEB5, MAGEB6, MAGEC1, MAGEC2, MAGEC3, MAK, MAP9, MAPK1, MAPK3, MIA2, MICA, MLANA, MLF1, MORC1, MYBL2, MYCBPAP, NANOG, NLRP4, NME8, NOL4, NR6A1, NUF2, NXF2, ODF1, ODF2, ODF4, OIP5, OTOA, PAGE1, PAGE2B, PAGE5, PASD1, PBK, PHF7, PIAS2, PIM1, PIWIL2, PKMYT1, PLAC1, PLEKHA5, PLK1, PLK4, PMEL, POR, POTEE, POTEH, POU5F1, PRAME, PRKACG, PRKCZ, PRM1, PRM2, PRSS50, PRSS54, PSG11, PTPN20, RAD51, RAF1, RBM46, RELT, RHOXF2, ROPN1, SAGE1, SEMG1, SGO1, SLCO6A1, SOX1, SOX2, SPA17, SPACA3, SPAG4, SPAG9, SPANXA1, SPANXB1, SPANXC, SPANXD, SPANXN1, SPANXN2, SPANXN4, SPATA19, SPATS1, SPMAP2, SPO11, SRC, SSX1, SSX2, SSX3, SSX4, SSX5, SSX7, STKLD1, SYCE1, SYCP1, TAF7L, TDRD1, TDRD6, TENT5D, TEX101, TEX14, TFDP3, TKTL1, TMEFF1, TMEFF2, TMEM108, TP53, TPBG, TPTE, TSGA10, TSPY1, TSPY2, TSPY3, TSSK1B, TSSK2, TSSK6, TTK, TULP2, TYR, XAGE1A, XAGE2, ZBTB32, ZNF165
